Source: Rummagene, which extracts columns of genes from supplementary tables. Genes are given as human symbols even where the study used another organism, and not in the table's order.

Genes (615): POTEB, LRRC72, C10orf53, CATSPERH, ZSCAN5B, GLT6D1, C4orf51, OR8B12, SAXO1, ANKRD60, XAGE1B, KIF2B, CSTL1, BARHL2, UBE2U, SLC26A8, PRSS58, H2AP, MOS, OR56A5, RBMY1B, IZUMO3, FTMT, TEX19, GALNTL5, CRISP2, GARIN3, GUCA1A, PRR20D, OR10A4, UBL4B, FAM170B, TPRX1, FSCN3, ACTL8, TSPY8, PRM2, TNP2, GAB4, C20orf173, OR5AC2, VN1R4, GAGE12H, ADAD2, DRC11L, TSPAN16, IZUMO2, ESX1, ZCCHC13, MS4A13, SIX6, TEKT5, CAPZA3, MAGEB18, DKKL1, OR4E2, DCAF4L2, PAGE2, SSX4, TOPAZ1, KCNU1, OPN1LW, MORC1, MAGEA9B, EFCAB9, MAEL, C20orf141, TUBA3E, MS4A5, TEX36, OR8D1, RNF17, TSPY3, TXNDC8, SPANXN3, CDY1B, SCN10A, OR4M2, C5orf47, BHLHE23, CCDC63, SYCP3, DCAF8L1, GJA8, DNAH17, TBC1D28, NMS, C16orf78, CST8, SPATA31A6, SCP2D1, KRT33B, CCDC27, VCX3A, H1-8, ADAM20, LRTM3, CCER1, PRSS54, INSL3, MAGEC1, ZC3H11D, SPANXN5, CIMIP7, CETN1, LRIT1, PRSS55, C18orf63, NT5C1B-RDH14, FATE1, RPL10L, SPMIP3, SPANXA2, XAGE5, ZPBP, PRR23B, RGPD4, SPZ1, INSL6, TEX28, PRR20B, FAM47A, HNRNPCL2, C10orf62, C8orf74, H2AC1, DMRTB1, LYZL4, CCDC179, CT47A10, PAPOLB, SPANXC, SPAM1, PDHA2, TSSK2, UBQLN3, SOX30, CXorf49, OR1K1, PHF7, H2AB3, BPY2B, SPATA19, FEZF1, POM121L2, MC3R, FMR1NB, CT45A1, SLC25A52, FREY1, TPD52L3, GSTA5, ACTL9, SPATA16, FAM187B, C4orf17, OR4Q3, IQCF2, XKR3, TRIM49D2, NUP210L, TMEM270, SPATA32, LACTBL1, MARCHF11, IQCF5, SPANXN4, LELP1, GARIN5B, SYCP1, OR4N2, PRKACG, TEX47, SUN3, LYZL2, TFDP3, KRTAP13-1, OR4M1, C10orf120, ACTL7A, OR52E6, CIMIP4, POTEB3, TSPY2, ODF1, SIGLECL1, MAGEA2, BPY2, OR52E2, GSG1, TMEM95, OR51S1, GAGE12J, TENT5D, TBATA, TEX101, CT45A5, FKBP6, ZNRF4, ZSWIM2, TSPYL6, EBLN1, CXorf66, CT45A3, CATSPERD, ACRV1, KIF4B, CCDC185, SPEM2, MEIOSIN, LUZP4, PRR20E, PRR30, SSX4B, TMCO2, CBLL2, CAGE1, GOLGA6L2, DDX4, USP50, RNF133, TSPY4, NUTM1, DMRT1, HSFY1, SPATA31F1, TTLL8, HMGB4, ZPBP2, CT47A2, SPATA31D1, COX8C, OR52L1, WDR87, UTF1, PRR20C, OR1D2, TMEM239, PRAMEF11, GOT1L1, TXNDC2, FBXO39, ZNF479, ANHX, FOXE3, MGAT4D, SLC25A2, IQCF3, OR2H1, RBAK-RBAKDN, CYLC2, LRRC52, P3R3URF-PIK3R3, CT47A12, NKX2-4, POTED, PAGE1, GOLGA6L6, CATSPER4, CT45A10, KRTAP9-2, HSF5, TSBP1, TSPY10, OOSP2, OR10J1, PSMB11, OR5A1, MAGEA1, HORMAD1, SPO11, OR56A1, REC114, ASZ1, TRIML1, NANOS2, PAGE5, ZNF729, FAM24A, SKOR2, CT47A6, PABPC3, CCDC172, ADAM29, OR9Q2, HES3, POU4F2, GJA10, IRGC, RBMY1A1, C19orf84, KRTAP6-1, RNF151, CT47A5, RBMXL2, MAGEC2, ADAM2, SPATA31A5, SPANXA1, FAM47B, C1orf185, OR8G5, TMEM225, C3orf22, SPATA31A7, SMCP, SUN5, TRIM49C, BOD1L2, ADAM30, OR4N4, SPANXD, SAGE1, BTG4, ZNF679, FOXR2, BANF2, PDCL2, CT47A8, SMIM23, HSFY2, DCAF4L1, FNDC7, CIMIP2A, TMPRSS12, SSMEM1, PTH2, CXorf49B, OPN5, SEPTIN12, RBMY1J, SPATA22, DAZL, CT47A9, CNGA2, CYLC1, CTAGE1, POM121L12, GAGE1, SEL1L2, TUBA3C, FBXO47, PRR20A, PRND, OR4K1, DAZ3, SPATA31A1, OR6B2, FGF4, PAGE2B, DYDC1, OR5M8, TRIM49B, STARD6, DYNLT2, ZNF705B, GAGE12E, BSX, LYZL6, CT83, ACSBG2, CCDC62, C9orf57, SSX3, PPEF2, ODF4, PIWIL3, CCIN, CALR3, SPATA3, OR13G1, CTAG1A, COX7B2, CD200R1L, ACTRT1, ALLC, PAGE3, TRIM51, CT47A3, OR1G1, CTAGE9, PGK2, MAGEB16, TKTL2, TSSK1B, HNRNPCL1, ERICH6B, MS4A6E, TPPP2, GABRR3, AKNAD1, GOLGA6L1, GAGE12G, IQCF1, SPMAP1, BPIFA3, GOLGA6D, TSPY1, GARIN4, NOBOX, CT47A1, STPG4, RHOXF2, SSX1, SPACA1, SHCBP1L, CEP295NL, CHCT1, SPMIP7, SPANXB1, DUSP21, PRPS1L1, CABS1, VCX2, FAM217A, FNDC8, OR7D4, RNF148, OR1C1, GSC2, GAGE12F, GAGE13, TRIM42, PRDM7, TEKTL1, ACTL7B, POTEB2, TBC1D3G, OR8G1, C1orf94, CT45A8, RBMXL3, PDZD9, OR13C3, OR52E4, TAS2R1, CSNK1A1L, ADAM18, STK31, MRGPRX4, OR5M11, MAGEB2, SPATA31A3, CCDC166, KRTAP20-1, PIWIL1, TSGA10IP, SLC36A3, LYPD4, C16orf90, CMTM2, TEX13A, OR56A3, HDGFL1, CCDC42, YBX2, ZC2HC1B, VCX3B, OR2K2, VCX, TEX46, CTAG1B, OR4D6, DDI1, OR4F3, SPATA31E1, SMIM21, TSACC, OCM2, TGIF2LX, CIMAP1A, C7orf33, EXD1, CABP2, CCDC54, MAGEA2B, AKAP4, OR7E24, TEX55, VCY1B, FTHL17, IQCF6, KCNV2, LDHC, MBD3L2, SMC1B, CCDC70, PRM1, MAGEA6, VCY, TMEM202, MRGPRG, PRAMEF1, RBMY1E, SPMIP2, MEIOB, RAD21L1, DCAF8L2, TAF1L, CCDC182, GAGE12C, OR14A16, ACTRT2, FAM47C, BOLL, TPTE, PRSS38, CPXCR1, DBX1, SPACA5B, DNAJB8, OR4A16, MROH2B, RBM46, C2orf78, ZDHHC19, ANKRD7, TMCO5A, TGIF2LY, KRTAP12-4, OR51A7, C1orf167, GAGE2A, CTAGE6, PRY2, TDRD15, SPPL2C, ZNF735, FSCB, HEATR9, ADAD1, PASD1, KASH5, ATXN3L, CCDC83, CATSPERZ, NUTM2F, SPMIP9, POU5F2, PGBDF, CT47B1, NKX1-1, REDIC1, SSX2B, TBC1D3F, MBD3L3, DRD3, ASB17, DDX53, TTLL2, CDY2B, CT47A11, BPY2C, GARIN6, SPATA31D3, CCT8L2, EFCAB3, ZAN, TAAR2, CNBD1, CT45A9, PRAMEF2, TEX38, MAGEA3, OR5B2, RNF113B, PRSS37, NACA2, PPP3R2, SLC25A31, GOLGA6C, GTSF1L, SPATA31D4, OR5H15, BRDT, SSX2, OTOG, PRAMEF20, H2BC1, CBY2, HORMAD2, TCP11, C20orf144, GAGE12D, GARIN1B, CDY1, MAGEB1, OR14J1, DMRTC2, OR51I2, MAGEB6, MAGEA12, LYZL1, GK2, LDHAL6B, MAGEB5, RAD51AP2, H1-7, SLCO6A1, FAM170A, TBC1D21, GPHB5, SPEM1, EQTN, BEND2, OR6F1, TEX13B, TNP1, CCDC183, CT45A2, TRIM49, TKTL1, CT47A4, OR13D1, SOFU1
Column: oncotarget-08-92966-s002.xls-Human_Protein_Atlas_FPKM-Gene
Caption: non-redundant genes based on the three sources used in our analysis (Figure 1B and **Supplementary Table 1**)

Paper: PMC5696236 (part 4 of 4)
